Paper: PMC8433066 (part 1 of 3)
Source: Rummagene, which extracts columns of genes from supplementary tables. Genes are given as human symbols even where the study used another organism, and not in the table's order.

Column: mmc2.xlsx-Sheet1-B_Cell_C
Caption: in the cancer tissue was lower than that in the para-cancerous tissue (Figure S3; **Table S2**)  Table S2. DNB genes of B cells in different tissues (C, N and P), see Table S2 for details
Genes (127): JAK1, ANKRD40, GTPBP4, RABAC1, SEC61B, EIF5B, CAST, TBL1XR1, ADGRE5, RASSF5, TOMM7, TMEM170A, STRN3, CD48, IL2RA, ARHGAP9, BRD2, LMNA, RAB7A, PPP6R3, PRDX3, M6PR, TRAM1, VDAC1, TMBIM6, STARD7, EDEM1, PRELID3B, EIF6, PAN3, RORA, DCUN1D1, FUBP1, SOD1, SLA, COPB1, HLA-F, ANP32B, BTG1, PSMA5, TPM3, RBM25, ATP5ME, TUT7, SLIRP, DDX27, G3BP1, SSR2, YWHAH, RAB11FIP1, SUMO1, TLE3, MSN, ATP1B3, DERL2, RSL24D1, SEC22B, EP300, OGT, SFPQ, ETS1, MRFAP1, GLS, HIGD2A, MEAF6, DUSP4, KLRB1, SREK1, GOLGA4, LSM7, ATP6V1F, RTN4, MED10, PIP4K2A, SENP5, TES, TMEM107, PRNP, RAB8B, HECTD1, BIRC3, LSM14A, RANBP2, CALR, KPNA6, ATG3, ERVK3-1, SAP18, HNRNPD, ERH, CYTH1, WIPF1, ZNF638, U2AF1L4, FAM133B, ISCU, COX8A, IST1, TARDBP, TBCB, SNRNP27, IFNGR2, NINJ1, ARHGAP25, SYNCRIP, PPP1R12A, HSBP1, ZFR, CDC5L, MKNK2, MIDN, BCLAF1, SUMO3, ATP5F1A, AP3S1, CYBB, KMT2C, MESD, SNAP23, CDV3, HNRNPA3, HIPK1, SLC25A5, MRPL22, BIRC6, CFLAR, PHACTR2

Column: mmc2.xlsx-Sheet1-B_Cell_P
Caption: in the cancer tissue was lower than that in the para-cancerous tissue (Figure S3; **Table S2**)  Table S2. DNB genes of B cells in different tissues (C, N and P), see Table S2 for details
Genes (565): HSBP1, AMD1, GDI2, LAPTM4A, SDHD, BUB3, TLK1, MRPL51, TCL1A, UFD1, SET, NDUFA3, LSM3, RPS15A, IRF1, UBE2B, UBE2I, CORO1A, FUNDC2, UQCRQ, TSTD1, H2AZ2, BLOC1S6, TNFRSF1B, ABRACL, ILF2, TRAT1, CCDC59, DOCK8, ARL4C, YTHDF2, RB1CC1, RAP1A, GLTP, YPEL5, PRKDC, RAN, MYDGF, SOD1, TMEM156, ING3, UFM1, CD2, BOLA2B, SF3B1, TMEM14B, SARNP, UQCRFS1, TOP2B, DERL2, S100A10, ARPC1B, EXOSC8, TAF9, CSNK1A1, ATP5PF, SPCS3, RNF114, HSPA1A, PDIA6, HINT1, EVI2A, CFL1, RPF1, SYNCRIP, BOD1L1, PHACTR2, NT5C3A, ERVK3-1, SLC35F2, TRA2B, RPL22, SERP1, CDC123, ARL8B, ALYREF, LYN, TARS1, ANAPC11, PDCL3, HFE, ATF7IP, RSBN1, GZMB, PDHB, SNRPB2, DDIT4, KDM5A, DNAJC9, ATP5F1E, SYTL3, RASSF2, SRP9, CCDC186, AP3S1, MPHOSPH8, CWC15, ADD3, BRD2, WAPL, RUNX3, ORAI2, USP10, GGA2, BNIP2, BAZ1B, EML4, CHD2, RAB8B, SNRPB, LBH, ANXA5, PPP1CA, NDUFC1, FNBP4, RGS1, HSPA4, TECR, PDCD4, IST1, EIF3I, RBM22, LCK, ZDHHC2, MTPN, ITM2B, SKIL, SYNE2, SETX, PIP4K2A, CYLD, DNAJB14, RSRC1, DAZAP2, BTF3, CD3D, PSME2, RPSA, NDUFB10, SVIP, RPN1, THOC2, RUBCN, TMF1, PPP1R2, TTC1, THBS1, GNG5, EIF4A3, NGLY1, RHEB, RPL8, TACC1, CRBN, SSH2, TNFAIP8, ATP1B3, PPP4R3A, CD96, CCT3, HECA, CCT7, MRPS18C, PCF11, CPSF6, CEP57, RBM25, LIMS1, MRPS6, CCDC12, TGOLN2, SLC12A2, CCL5, C1orf56, ARF1, MESD, CCDC47, CDC42SE1, RAB8A, ELMO1, MDH2, LIMD2, CCR6, PGAM1, HIGD1A, APOBEC3C, UBXN4, SLC25A3, GPR183, RHOG, TMEM258, SUPT16H, VAPA, RSL1D1, WDR43, CRIM1, TSPYL2, MARCKS, BLOC1S1, HLA-F, SLC16A1, ATF4, CD48, TERF2IP, AP2M1, ACTR2, NFKBIZ, ODF2L, IRF8, ANKHD1, SUSD6, NPC2, PSMD8, ATP5F1C, HECTD1, LETM1, ARAP2, PPP6R3, CCND2, PSMD6, RSF1, FNBP1, DNAJB11, SMC3, U2AF1L4, FYRD1, CCL3, DTX3L, ZNG1B, C6orf62, NASP, EDF1, CCT2, PPT1, GADD45B, ANKRD40, HMGN3, SMARCA5, UBE2L3, NUCB2, CAPG, BTG2, DDX24, DERL1, CKLF, IKZF1, SINHCAF, SWAP70, ZCCHC10, G3BP1, DHX9, ADAR, KRTCAP2, LITAF, TTC3, EIF3M, LCP1, RANBP2, WAC, IFRD1, SLAMF7, SNRPN, SLA, PDCD10, MYADM, EIF1AX, LYST, WDR26, ELOVL5, RBM17, RANBP1, TRMT10C, TMEM263, NXT1, TAGLN2, CEMIP2, IKZF3, PSMB10, PTP4A1, SYAP1, VMP1, AP1G1, TOMM20, DHRS7, ATP5MJ, ZNG1A, IL32, ATG12, MAF, LAMP2, ARLN, SQSTM1, JSRP1, ANKRD44, SMC4, ADGRE5, S100A11, EIF3C, SRSF6, ZFAND5, CACYBP, LSM14A, ARL6IP4, NDUFS6, HIPK1, DPY30, CHD4, EEF1B2, ZBTB20, GGNBP2, LMAN2, MCL1, HSPE1, GZMA, ZNF207, NR3C1, PRKCH, ANP32B, ZNF24, LSM7, ARPP19, ETV6, COX20, PRPF40A, SOD2, SREK1, NDUFA13, VDAC2, KLF6, ECH1, NCOA3, PPP1R16B, ANXA2, SFPQ, RNF7, IFNAR1, HSPD1, NOL7, PLIN2, ENSA, OAZ1, PTGES3, HP1BP3, PDE4B, FKBP1A, CHURC1, SS18L2, CGGBP1, SH3BGRL, PRRC2C, RHOA, POGZ, CMPK1, PCMT1, NDUFA1, EIF4E, PSMB9, HSP90B1, STAT3, SAFB, MOB1A, KPNA2, KMT2C, RPS9, RHOF, SEC61B, BZW1, ARHGAP25, MAPK1IP1L, TUT4, IRF2BP2, CHCHD7, RAB7A, TMEM154, FUBP1, NABP1, PPHLN1, UBE2J1, CHMP2B, RC3H1, TP53INP1, NFE2L2, ETFA, GSTO1, MIS18BP1, PSMB6, PTPN22, SELENOW, SERINC3, LARP4B, FKBP3, AHNAK, SLK, PTTG1, ATP5PD, WASF2, BRD4, EMC4, VIM, PELI1, ATP1A1, DDX3X, S100A6, DAD1, ATRAID, RNF181, HIF1A, ANXA1, DCP1A, MYH9, ASF1A, EP300, TOR1AIP2, CNN2, DYNLRB1, TPR, REEP5, RABEP1, DDX3Y, RSRC2, SNRPA1, UBE2N, CEP350, M6PR, EVL, NOP56, RPS17, SEC11C, FAM177A1, USP8, EIF4EBP2, USP15, TNRC6B, IRF4, APRT, TRAM1, NUTF2, TMEM120B, NAP1L4, SNRPC, TMEM33, GABARAPL2, TBCA, RGS2, AKNA, ITM2A, CNOT7, CAMTA1, GLS, PRPF39, CD47, ISCA1, HIPK2, CCNI, ATP5F1A, PHPT1, NHP2, PGK1, FNIP1, MIA3, BCL11B, SNW1, NDUFB9, PAK2, SRSF10, SAMSN1, EIF3L, KPNA6, PSMC1, TES, CREBRF, CBLB, IFITM2, OPTN, LSP1, XPC, VDAC1, CCL4, AEBP2, CIAO2A, SAR1A, GNG2, ARIH2, COX6A1, SOX4, NOP53, POLE3, UTRN, USP16, ADAM19, THUMPD1, CHD7, TANK, DNTTIP2, SFT2D1, CCT4, WIPF1, RBM5, USP9X, STMN1, STRAP, RTN4, CD63, TUBA1B, BCLAF1, ATP6AP2, DARS1, SMN1, FOSL2, TRAPPC4, CHORDC1, ZNG1E, IDI1, CARD16, POLR1F, POLR2G, TMX1, IFITM3, MRPL57, DGUOK, IGLL5, CYSTM1, RAB30, ATP5MC3, ADIPOR1, ATP5MC2, SSR1, BRWD1, TOMM6, PEBP1, KRR1, CMC2, KLRB1, H2AC18, PSMA2, XBP1, PARP14, CCAR1, HLA-B, SATB1, RNF10, ZFR, ACIN1, MRPL33, ANKRD36C, RAD23A, RAB1A, SRPRA, RTRAF, STAT2, SMAP2, FYTTD1, DDX17, ENO1, CNOT6L, HNRNPH3, GNAI2, CHMP4A, BCAS4, AUTS2, STRN3, HIGD2A, KGD4, IFT25, RPL10A

Column: mmc2.xlsx-Sheet1-B_Cell_N
Caption: in the cancer tissue was lower than that in the para-cancerous tissue (Figure S3; **Table S2**)  Table S2. DNB genes of B cells in different tissues (C, N and P), see Table S2 for details
Genes (320): ZNG1E, WBP11, UBE2D3, KIF5B, PDIA6, RAP2C, SYF2, PPIB, PHACTR2, ENY2, SESN3, C16orf54, PSMA1, LUC7L3, COPB1, LARP7, ACAP2, SNAP23, C9orf78, GNG2, RAC2, ZNG1B, LSP1, XRCC6, GGA2, ERBIN, HNRNPM, OFD1, CD3G, ANKRD12, SEC22B, PTP4A2, PCBP2, UQCR10, CYRIB, NDUFB11, NDUFA13, SBNO1, NGLY1, ARLN, POLR2L, OSTF1, HLA-DMB, LYN, ARPC5, SMDT1, IDS, TLE3, CYTIP, CD3D, SNW1, CAPZB, XRN1, CLEC2D, SLC25A6, TSPYL2, UQCRB, RPS17, ATP5IF1, SSR4, CAPZA2, TIPARP, CEMIP2, KPNB1, XRCC5, SAFB2, JUND, BTG2, HSP90AA1, RBM26, CCNDBP1, ENO1, IFI30, USP15, PRKD3, LGALS1, PHAX, DDX17, TUT4, MED4, CUTA, SPCS3, EBF1, RSL24D1, CD48, IST1, ABRACL, DDX3X, LSM7, DDX39A, LARS1, YY1, ATXN7, MIS18BP1, BCLAF1, IRF2BPL, LPXN, SMU1, RSBN1, PRKAR1A, IFITM2, COX17, SMARCE1, APBB1IP, CDC5L, POLR1F, IKZF3, YME1L1, PRDX2, RPL38, FTH1, HSPA9, U2AF1, PDE4D, DEK, ARPC1B, SNRPB, EWSR1, PAFAH1B2, CNOT7, ISG20, CWC25, CD164, IRAG2, MAT2B, RHOH, USP22, DHX9, LAPTM4A, MIDEAS, ARL6IP5, RIPOR2, CXCR4, SS18L2, LTB, RBBP4, LRRFIP1, YWHAQ, PARK7, DENND4A, HSPH1, EIF3L, ARHGAP25, PIK3R1, BNIP2, TNFRSF1B, SPEN, AMFR, EVI2B, SDCBP, KMT2E, RORA, RSRC2, TMF1, RPN2, OGT, HP1BP3, TIAL1, COX5B, ALDOA, SH3BGRL, SEC61G, RTRAF, BRD4, PSMA4, ANAPC16, CLEC2B, BOLA2B, EBP, DUSP2, ADGRE5, HSPA8, ABCF1, MAPK1IP1L, VMP1, UBE2A, LAPTM5, TAF1D, RPL10A, WSB1, BDP1, S100A6, SH3BGRL3, MRPL32, SHOC2, SMCHD1, ILF3, ANKHD1, C1QBP, TLK1, HNRNPK, LDHA, SYTL3, CD99, ARID2, CCNK, UBA6, SNRPA1, PEBP1, TMBIM4, GGNBP2, MYCBP2, UPF2, MBNL1, UBE2G1, TBL1XR1, PDCD4, NUTF2, CCT2, NUCKS1, PMAIP1, DPY30, TSC22D2, USP8, MEAF6, RUBCN, RPL22, NPIPB4, TCF4, ARPP19, GLIPR1, ATP1B3, IFITM3, ANKRD10, JUNB, MIF, NCOA3, NSD3, FBXW7, DNAJC8, LSM3, NASP, NKTR, RPL15, HCLS1, NAP1L1, SNU13, CMC2, H3-3B, SP110, BEST1, NDUFV2, ELL2, RPS24, ZNF331, COX8A, RAB1A, PHACTR1, H3-5, RBM17, NPIPB3, TTI2, FGFR1OP2, PSAP, SF3B1, CD96, MPC2, EIF3F, PRRC2C, PPIG, SEC61B, CCNH, RABAC1, ZC3H7A, LBR, S100A10, ATRX, ADIPOR1, MICOS10, MAP1LC3B, EMB, ATG12, WIPF1, NKG7, CCL3, SFPQ, SAMSN1, RANBP2, RPL32, CAMLG, SFT2D1, RPL7L1, S1PR2, TOMM22, KLRB1, CAPG, DAPP1, DYNLL1, HNRNPA3, TXNDC12, DDX47, ZNF706, LYZ, PRKRA, HNRNPU, TAGLN2, CCNL1, MACF1, SERP1, LMAN1, RPS15A, IAH1, RAD21, FAM177A1, PIP4K2A, FOS, RPL3, H3-3A, TMEM50A, PTEN, TGOLN2, FYB1, PDE4B, ACTR3, NAP1L4, MRPS6, MCL1, MYL12B, PSMD11, BTF3

Column: mmc6.xlsx-Table_s7-RGs
Caption: an important role in the function of the identified B cell subtypes (Figure 3A; **Table S7**)  Table S7. The reversed genes at the level of gene expression
Genes (128): SMG7, CNOT8, DAXX, PRDX1, ECHS1, TIFA, CAT, BUB3, PIAS1, MRPL1, ZMIZ1, SUN2, PCF11, CXCL8, TPR, PSMC6, PFDN4, PRPF3, CHTOP, AHSA1, VMP1, SEC11A, DNAJB9, LCK, SOCS3, USP4, ADRM1, CASP10, NDUFC1, STAG2, POLR2K, PFKP, LSM5, CNOT11, ERLEC1, SNRNP200, PSMD14, PSMA1, MAX, POLR2I, VCP, DCTN3, EIF2AK2, SYNE1, DECR1, KAT5, SRPRB, NUDT2, DHX29, PABPN1, GRWD1, TXNL4A, CD2AP, BCL6, CCT3, HK2, DERL1, HSPA5, BCL3, PPP3CB, PRKCD, PSMD12, SNRPN, PCNA, SRP68, PSMB7, DNAJB12, CDK5RAP3, HCK, MON1B, HES1, NDUFS7, SENP6, TERF1, SSRP1, EIF3D, CCNB1, SLC39A6, ADIPOR1, GPX1, CTBP1, MRPL4, TRAF3, EIF4EBP2, NSMCE2, SNU13, RBM5, TSC2, ISG15, NUP107, POLR1D, NDUFA11, NUP62, PIAS2, KRR1, CDK2, HEXIM1, DCTN1, UQCRHL, PKM, ZCCHC8, IL10RA, CASP2, EIF3H, BATF, NUP153, MT-ND3, MRPL24, GTF2A2, CUL4A, SLC25A5, CD40, VPS39, DCTN5, RBM28, CCT8, PIM1, SF3B5, ADCY3, SRSF5, SPEN, LSM6, RPS10-NUDT3, NDUFV1, PHC1, UBXN7, CDC14A, CLNS1A

Column: mmc4.xlsx-Table_s5_NDEG_1vs2__anno-ensembl_gene_id
Caption: stage I and II but showed significant differential expression between stage II and III (**Tables S5**)  Table S5. The genes not significantly differentially expressed between stage I and II
Genes (2244): RCN1, AGO2, SMARCE1, NAGK, PARP14, VPS53, MTCH2, ZBTB38, CISD1, RPS12, MZT2B, SATB1, SEMA4D, NSD3, CCZ1, AK3, CTNNA1, CTNNB1, VAMP8, TMEM50A, RACK1, ARPC3, KDELR2, CTNND1, SAR1A, RPL27, HCCS, DDIT3, NUSAP1, PSMB8, SNX29, SUMO1, EMC3, LAS1L, ARL1, SARAF, EMC6, AEBP2, SDHD, HNRNPC, MATR3, RPL21, KCMF1, RPS11, PNRC2, RPS3A, IFITM2, HMGXB4, STOML2, TLK1, EIF4A1, HLA-DRA, RPLP1, SRRT, PLAUR, CDCA7L, USP11, TUBA1A, TRIM59, UBAP2L, LTB, CCNG1, FCRLA, CLNS1A, SLC61A1, KLRC2, VPS39, IBTK, IFI30, U2AF1L4, ZNF326, TBK1, EEF1B2, MOB1A, PRNP, COX6A1, ESF1, JSRP1, U2AF1, PLAGL1, RAC2, SP100, BLOC1S5, CD1C, BCLAF3, POLG, CD69, MEF2D, ADCY3, TXNDC9, PYM1, RPL36AL, CSNK1G1, MPHOSPH8, DAXX, CD86, PLPBP, PSMB4, ATF1, EEF1D, RBM18, RNASE6, PGK1, CD74, UBE2N, RPS27A, MORF4L2, C19orf53, AKAP8, PUM2, PHTF2, UBC, SRRM1, MAP3K7, DEGS1, MLLT10, ZNF148, ARPC5, SUPT5H, SDR39U1, NFU1, HCK, TMEM205, MAN1A1, FDPS, RSBN1L, NEMP1, NDUFA1, ITPA, ZNF146, MRPS18A, IQSEC1, MMADHC, PSME2, GFOD1, TENT2, MTMR4, EBF1, NACA, SLC39A13, FARSA, MIDEAS, EIF4H, TMEM200B, FRYL, SCFD1, BTLA, CRTAP, VPS36, LARS1, H3-5, RPL36A, TUSC2, KARS1, SMC6, RPAP2, PPP2R5E, DDX5, CSNK1E, VAPB, ZNF395, PCMT1, MOCS2, ICAM3, UPF2, ATP5ME, NOSIP, METTL17, PREB, IGLL5, TSC22D3, LONP2, ANP32E, LDLRAD4, CSNK1A1, TGIF2, SRP72, GPATCH4, CD3G, PGGT1B, NRBF2, EP300, NAA35, LAMTOR5, PSME3, PACS1, MAPK1IP1L, BCAP29, EIF2AK2, RPS15A, ATP1B1, PCNP, RNF19B, HLA-DQA2, C5orf15, NOL10, ELMO1, C11orf98, DNAJC8, ZBTB20, PRDX1, NSMCE2, ATP6V1G1, PSMA4, IL27RA, HES1, S1PR2, ETFA, FAM177A1, KDM3A, MIS18BP1, UBL5, UCKL1, CAPZA1, LAMTOR1, TOP2B, CCM2, SWI5, JMY, IDS, DOCK10, IL10RA, ITPR2, WDR26, PTPN1, DUSP12, SSR3, SNX5, SCAMP2, UCP2, ZNF654, RPL9, NDUFV3, SLC38A2, UQCRH, GOT2, WDR45, ARPC5L, COX6B1, SERF2, UBN2, TRAF3, HVCN1, SMG7, USP47, AP1S2, C2orf76, COX17, KHDRBS1, ITSN2, ZFR, TXLNG, RSL1D1, SEPTIN7, NUB1, NXF1, SRA1, LETM1, PLEKHA2, FBXW7, TRIR, RBM48, CCSER1, TBCC, VTI1A, TPRKB, H6PD, ARFGEF1, FILIP1L, CCDC73, PSTPIP1, TXNDC12, AKAP10, ARMC2, VSIR, TFRC, OGA, FAM32A, CCNDBP1, ZMPSTE24, ADAM28, LRRC40, USP15, PAN3, CERS2, CDC14A, PKM, ABLIM1, CTBP1, REV3L, NDUFAF3, LOC127814297, MITD1, HPS5, RHOG, SMARCA2, NSRP1, SNX17, ICOSLG, KDM7A, WDR43, EIF5AL1, OSTF1, TOMM22, PSMA2, HEXIM1, TCF3, SF3B5, CENATAC, LY86, BAG6, ARMC1, NUDCD2, SETX, SETBP1, P2RY10, HNRNPF, AP2M1, JAK3, KDM3B, PCF11, CBL, NFX1, ATP2C1, CHURC1-FNTB, HNRNPD, PSMA7, MFHAS1, SPCS3, GLB1, ACO2, SLC12A2, RNF114, SLCO4A1, RAB2A, AGGF1, ENO3, RCOR3, DYRK1A, CXCR5, MYO18A, CARD8, DHRS7, TSLIG3B, CAPZA2, ATF7, SMIM12, STAG3, MYL6, CASD1, JAK1, RRM1, SWAP70, DCP2, MCCC2, MIER1, PRMT1, VAV3, LPXN, STK17A, OXA1L, GGA2, IQGAP1, B3GAT2, CALU, SIPA1L3, GSTP1, G3BP2, NOLC1, AKNA, S100A10, MZT2A, RRAGC, HNRNPDL, WWTR1, USP1, NMRK1, IRF1, CLK1, NF2, PFDN4, SNX12, STAP1, CD44, CCDC93, HDHD2, ANKRD54, ABR, TP53, RCAN3, RGS10, SET, COMMD9, DENND10, PSMB7, TERF1, CCDC91, TAF2, MSH3, NRDE2, RO60, NR2C2, UBE2G1, MSN, PPIL4, GRB2, RBBP5, LMAN2, NOP56, PSMD9, STK4, NDUFB7, GMFB, CYBB, RPL15, GPX4, RBIS, CTSH, PHIP, LCOR, HLA-DQB2, NDUFV1, PARP1, ATRX, DMAP1, METTL23, CTDSP1, RAPGEF1, NCOR1, ARRDC2, CHD7, CHD6, SRRM2, COX19, ELOVL1, CDC42, HNRNPH1, CUTA, MDH1, TNRC6B, GPX1, LCORL, DMTF1, NDUFC2, HLA-DPA1, ZFC3H1, CCDC59, SIRT2, SCP2, NDUFA5, N4BP2, SF3B2, SGPL1, RNF216, ZNF880, JCHAIN, TRPM7, ATP5MC1, CD79B, CEP128, DYNC1I2, ME2, INO80D, NOP10, MDH2, MED8, SBNO1, PSMD10, CCNB1, HSPA8, CLCN3, ZNF557, FAM120A, PTMA, AP4E1, NUDT16L1, CAMK2D, KDSR, NADSYN1, H2AC20, FBXL20, TRIM13, TULP4, BANK1, RABGGTB, HADHB, ADAM17, OFD1, C5orf24, CD53, LST1, HAUS1, DERL1, PSMC5, MTPAP, ABI1, ZCCHC9, LCP1, H4C3, MSL3, NCOA2, VMP1, HLA-C, ITGB7, ST6GALNAC4, JUND, DOCK2, DDX47, DUSP11, ITPR1, RASSF3, PARM1, NUP62, IAH1, RNF4, GEMIN7, EIF5, ADGRE5, POM121, DENR, KLF6, NQO2, CD2, TSC22D2, RANBP6, MRPL45, DECR1, SLAMF6, MTA2, NUP98, BUD23, ISCA1, ACTB, CCT6A, RNF181, OST4, HSPA5, RAB12, IKZF3, DBI, SLC25A3, ABCA1, PIBF1, CAMTA1, USP39, MS4A1, MTDH, LPIN1, HERC1, MACF1, LYPLA1, DDX17, ARPC4, ST13, HINT2, DNAJB2, TIPRL, HNRNPM, TSG101, M6PR, RITA1, RRAGB, TOR1AIP2, RSRC1, TRAPPC2B, TARBP1, AFMID, TSPYL1, SEC11A, MIA2, PAPSS1, C11orf58, NPIPB4, UBE2Q1, COX5B, TET2, NDUFS2, LDAF1, MRPS30, MED13L, ALDH6A1, DLD, SSRP1, PIP4K2A, ZNF518A, ABCA5, RPL13A, WEE1, CTSB, G3BP1, CDC42SE2, SERINC1, FYRD1, PPM1K, MYO1E, SRSF4, NCOA3, BTG2, AGBL5, AKAP13, RPS28, CXXC5, KGD4, CHMP2A, CFL2, MRFAP1L1, TPI1, PPP1CA, POLR2K, KMT2C, CHTOP, PNRC1, SMURF1, SETD5, MYC, SUN2, MAT2A, PIKFYVE, COPE, RPL14, TMEM242, CDIP1, SMC5, UQCRHL, PHB1, CSNK1G2, CCNG2, ACYP2, TERF2, NPM1, CAMLG, ECHS1, SCAND1, THAP12, PIAS1, ARID4A, TNPO2, HSH2D, CYRIA, ZNF766, TRAPPC2, CDK5RAP3, THUMPD1, ARHGDIB, AUP1, EIF4B, CD37, ZFHX3, BMS1, CUL4A, IPO7, USP34, RPS7, XRN2, NPEPPS, UBB, FLNA, ZNF576, FOSL2, SUPV3L1, PRKRA, RPS6, RNF144B, ABT1, ILF2, BPNT1, CALCOCO2, RPL17, SELENOT, RHOA, BEST1, ERLEC1, MTRF1L, SOD1, HSP90AA1, PPP6C, RPL10, SLC25A5, ZBTB35, CERS5, TMSB4X, COPB1, CDC26, CDV3, SUB1, RIT1, GADD45GIP1, UBR2, RPS19, CNST, TRNAU1AP, EEF1G, PPM1B, TNF, ODR4, FYTTD1, PPIA, UBR1, TNFAIP3, TPM4, RASGEF1B, SERTAD1, RELT, MRPL1, PTCD3, SUCLA2, FUT8, PEA15, HLA-DQA1, PPIL3, TMEM14C, ALDOA, GALT, FASTKD5, UBE2V2, FNBP1, CIRBP, INO80, ADIPOR1, TNIP1, CLINT1, BUD31, SELENOK, TMEM131L, EIF3E, ATP5IF1, ZMIZ1, MTFMT, CD19, PSEN1, TOP1MT, TPR, OSBPL3, SAT1, BCL2A1, SGMS1, LAPTM4A, TANK, PPP3CA, LGALS1, RPL28, NUDT1, CBX6, POU2AF1, PDIA6, RALY, THRAP3, CHST11, ISCU, RPL13, RPL24, FCER2, FIBP, NFE2L2, QKI, GHITM, HIVEP3, ZBTB1, HCFC2, PAFAH1B2, DNAJB6, PWWP2A, HNRNPA2B1, WDR83OS, EIF3CL, ATP1A1, WDR37, SPEN, FAM217B, MAGOHB, PHF14, INF2, SPIN1, JUN, SARNP, PSAP, GPS2, PLAAT4, RGS2, BIN1, KAT5, PRP4K, TECR, SERPINB8, CDK2, QRSL1, YWHAE, MAP3K8, CREM, IFNAR1, ITM2B, MAPKAP1, ATP5F1B, ARHGEF6, MED28, CD164, SHMT2, RALA, PHF23, TIMM13, TMOD3, CSNK2A2, B4GALT1, DNAJB9, FUNDC2, SSR2, ZFAND6, RALGDS, MFF, KMT2A, TRIM33, KLF9, HNRNPH3, NSUN6, PARK7, CREB3, NF1, RIOX1, PDE4D, BIRC3, FAAP20, RNF187, ECI1, PHF1, TSPYL2, RPS29, CNOT7, AKIRIN1, DNAJA2, SEM1, RMND5A, GYPC, ARIH1, ARHGDIA, TAOK3, PTGES3, TFG, ZNF821, SH3KBP1, ZC3H12A, MRPL19, MYL12B, LIMD2, CDC50A, RBM5, RAB8A, ATP5PF, PHF3, TMEM208, CHMP2B, COPG1, KLHL28, INTS14, SSR1, GNAI2, MDN1, AHNAK, GLRX3, PDHB, HCST, ZNG1F, RPL37A, FOXK1, SLC25A19, SIRAL2, YPEL5, FKBP1C, IER3IP1, RIPOR2, CYBA, UQCRFS1, KANSL2, RUNX3, CRLF3, RPS25, GRPEL2, TBCB, TSC2, SMIM30, ATP5MG, MIF, METAP1, MEF2A, PYCR2, NFKBIZ, LY9, UBE2B, DENND3, ARL14EP, NDUFA6, LAMTOR4, SYNE1, ZZZ3, TES, TAX1BP1, RBMX, REL, BRAF, NET1, HLA-DMB, ANKHD1, CTSO, RPF1, NSFL1C, EIF3M, HLA-E, CMTM6, CRLS1, ANXA2, HMGN2, PTEN, METAP2, FBXO28, TRIM52, BRCA2, PAIP2, CERK, TXNIP, HLA-A, COX14, LARP4B, ACOX1, ZNF706, H1-2, NR2C2AP, HLA-B, ANKRD11, ATF5, XRCC5, SMARCA5, IFITM3, PDCD4, ATF6B, PDCD6, ATPAF2, CDK2AP2, MTCH1, SRSF6, FAR1, CD55, RPS14, MRS2, PABIR3, HACD2, PPFIA1, ATG5, PPP4C, SAFB2, CEP295, USPL1, ARHGEF18, POLR2I, DIAPH1, NSA2, ZNF33A, IKBIP, HSP90AB1, TMC6, AK6, FBXO44, GNB2, MTRFR, COA1, RTCB, MEPCE, PIK3CD, SUGT1, HLTF, ETF1, UBE2O, BID, GLIPR1, FBXW11, IKZF1, ZNF592, C1orf174, IQGAP3, RPL18, PSMA6, DPY30, NCAPD2, ATP5MC2, AAK1, LSM3, UNC50, LRP10, GRAMD1C, RPS19BP1, PLAAT3, VEZT, SNX25, TM9SF2, ADORA2A, UBXN11, PIK3AP1, STRBP, ATP2A3, SNRPN, BOD1L1, MON1B, LSM5, COPZ1, ZCCHC8, ATP5PB, SUMF2, ATMIN, SRSF7, GRK6, PFN1, ZEB1, CD52, SLTM, LYN, PLP2, RIF1, NCF1, SMCHD1, SLC15A4, OPA3, CLEC2D, XRCC6, CYP51A1, PMAIP1, IRF2, IRF2BP2, UBA1, TLE5, ALG8, GORASP2, PFKFB3, CXCL8, RAD21, FSAF1, ATP6V1B2, ERP44, MEA1, PSMD12, PSMC6, MT2A, CFL1, ZC3H8, PSMB9, RBM3, CRBN, RAB30, RNF103, FLAD1, UBE2Z, SEC13, ABCC1, RBM38, ARF6, ATE1, PRPS2, CNPPD1, TFB1M, CSNK1D, HNRNPU, RPP38, CCT3, CCDC47, SRM, PDIA3, NUDT9, ELK4, SLC26A2, CALM2, TAPBP, EIF3C, NUDT19, TOMM7, RPL34, POLR2J, BDH2, GPATCH11, ASAP1, NCKAP1L, RANBP2, DEDD, DAZAP2, FAM204A, NARS1, TCF25, NFE2L1, UVRAG, BLTP3B, ETAA1, WASF2, INPP5F, CXCR4, DNMT1, PPP2R2A, KLHL6, RPL27A, RPL5, PSMD11, GATAD2A, SRSF5, AP1G1, NASP, DAPP1, STARD5, GCFC2, PTP4A1, APOBEC3C, SLC35A2, RTN3, LBR, SLC25A6, LSM7, AHSA1, EMG1, GLA, TNFRSF13C, WAC, HNRNPK, RBCK1, CNOT8, RPGR, SLX1B, FAU, IFITM1, NOL12, ZDHHC12, RPLP0, ITGB1, BCAP31, RINT1, RAP2C, IL16, SH3GLB1, ASCC3, CFLAR, GUK1, IGSF6, FUS, BACH1, SYF2, GLTP, RSL24D1, HMGCS1, TMEM87A, TMEM265, SEC22B, MCL1, ELL2, IBA57, RAB18, SSBP3, PHACTR1, RAPGEF6, GLMN, AGFG1, NUCKS1, C18orf32, ACIN1, EIF2B5, CDC27, RESF1, SRCAP, ELP2, IKBKE, ZCCHC7, IFI27L2, PTPRC, HSPD1, NFAT5, GPR18, POLR1D, ATP6V0B, CSDE1, FEM1C, NAA25, HNRNPLL, DCP1A, ZMYM4, NOL7, SLC30A7, NPIPB12, PYURF, NOP16, DCPH1, DBF4, STK17B, BCL11A, HGSNAT, ABCB7, MED23, ROMO1, PUF60, CNOT4, C15orf61, RHOF, SLC39A6, RPS15, CNEP1R1, ZFP36L1, SH3BGRL, LCK, SDCBP, RPL12, RTF1, BHLHE41, APOLD1, STMP1, UBE2D2, ATG3, DCAF7, KIF13A, CCDC126, TRAPPC1, ST7L, SNAP29, SYNGR2, MGAT5, GTF3A, ZNF791, TPST2, ELF1, PHKB, BBIP1, SOCS3, MED29, FYB1, RPS16, POLDIP3, MORF4L1, PPP1R35, SLX1A, PCSK7, BZW1, H3-3A, KIF1B, ST6GAL1, KBTBD2, ARL5A, MKRN2, LYST, NSUN4, FASTKD2, C1QBP, DCTN5, RPS24, LRRC57, KDM6B, POLR1B, TPM3, IL2RG, DDX27, PTDSS1, HSPA4, GALNT2, TCL1A, ERH, HAX1, UMAD1, NDUFC1, PEX11B, MAX, RPL29, DPH3, HLA-DRB1, BCCIP, VCP, FDFT1, BRIX1, ARGLU1, TARS1, GPSM3, RAB21, TZMP1, MACROH2A1, FAM149B1, MCTP1, UQCR11, YIF1B, VPREB3, PCNA, PRR13, IRAK1, NUP107, RSU1, DHX16, ATF2, ENDOD1, VPS13C, ZC3H15, PLCG2, TOX4, NBPF12, PRPF39, IFT20, GOLGA1, RPL7, NIN, MYNN, RPS23, RPL36, ENO1, MDM2, SYAP1, SLC2A8, MOB4, TMEM219, TRIB2, ARF4, GTF3C6, ELAVL1, GAPDH, CDC5L, KTN1, MBIP, SH3BGRL3, RAD23A, AP3M2, UQCC2, MYO1G, COX4I1, NADK2, ARFGAP1, CYTH1, MBNL1, IRF2BPL, SMIM10L1, LGALS8, PML, DNAJC19, SRSF11, GET4, SFSWAP, ATL3, SPTLC1, PNP, PPARD, PTP4A2, RPS13, S100A11, IDI1, IVD, MARCHF6, SSBP1, RPS8, HNRNPUL1, DYNLL1, ZNF267, LSM6, SELENOH, ARID1A, NPLOC4, DNM1L, FBXO42, TSN, SMUG1, ZNF420, TCF4, PKIG, DENND5A, NIBAN3, PAF1, TIMM23B, HDAC7, LSP1, DCTPP1, HLA-DQB1, EPB41, SNAPC1, GTF2H5, TEX264, ZFP91, USP6NL, ZBTB44, TDG, C1orf56, PRDX4, CCDC117, ITGA4, NANS, HMGB1, THG1L, TOR3A, CCT2, TAF1D, CCR6, H2AZ1, PDS5B, THOC2, NUDT2, RPL31, RAB20, SLC25A37, NAP1L1, MTLN, KIF2A, KIF5B, KPNA6, NEK7, SLC9B2, RPA1, CPT1A, UGP2, FAM133B, SERPINB1, RPL41, MARCHF7, PPP2R5C, ZNG1B, S1PR1, CEP152, WSB1, MIDN, LMBRD1, ITGAE, UFSP2, ING3, UBXN7, TUBGCP4, HCFC1, WWP2, MAPKAPK2, NDUFS5, CDK11A, COX8A, DLG1, STAT2, MED19, COX16, WDR45B, POLR1F, PFAS, DDX24, MRFAP1, BCL6, SOAT1, EEF2, PABPN1, SH3D19, KNTC1, RIOK3, CD79A, STAU1, SLC10A3, PPP3CC, TASOR, DCUN1D1, PUS3, NKTR, ZNF432, ETNK1, TPP1, CASP9, ZC3H4, RABGAP1L, CEP97, RC3H1, HYCC1, SF3B6, ZDHHC21, CCND2, PFKP, NMT1, OSBPL8, AGO1, SH3TC1, MRPS34, LUZP1, RPLP2, SEC23IP, NBAS, CHST15, BAG5, BCLAF1, MYH9, AP1B1, SF3B1, SERP1, MRPL48, LAP3, GOLGB1, PTK2B, GARS1, EIF3K, SMAP2, RBM34, BCL3, SMURF2, SH2D1A, GIT2, PSPC1, USP36, PMF1, MRPL37, EEF1A1, NFKBIA, GRWD1, LAT2, OGT, LEMD3, PRRC2C, BRI3, CUL1, EID1, CD58, ARHGAP25, USP48, IDH2, RTF2, DHX29, NECAP1, SMNDC1, OAZ1, HSPA9, TMSB10, CALML4, SLC5A3, RBM39, PRELID1, PNISR, GMPPB, SLC2A3, TOP1, MAP3K11, PIM1, DYNC1H1, KIAA1191, EHMT1, PLD4, SMARCC1, PRPF40A, DNAJC15, SLAMF1, PRPF3, HBP1, FTL, NFKBID, GARRE1, PPHLN1, VPS4B, MBTPS1, RBM19, ZC3HAV1, USP37, CEP83, CCT8, PLEKHO1, SNRPB, BRD2, CIAO2B, CAP1, MX2, SDF2, HPRT1, ZFAND1, INPP5D, COPS9, ATP5MJ, BCL7A, PPP1R12A, RARS1, HK2, PPIG, SLC7A5, RGS19, MPV17, RPL38, KLC1, RABEP1, CDK5R1, SPOCK2, FUOM, CD63, TXNL1, CNOT11, G2E3, ANKRD13A, RAB3GAP1, NUTF2, RPL39, TLE3, IDH3B, RPL19, CIAO2A, RPL37, UHMK1, ZFP36, CCDC174, CD40, PARVG, PAX5, ATL2, ID2, TIA1, OSBPL10, NUP50, DENND4A, ACTG1, FIP1L1, TOMM6, UBE2D1, TYMP, MLLT3, PPP1R10, STX11, PCBP1, SRGN, CALCOCO1, IVNS1ABP, TENT5C, ACD, YWHAZ, MAN2B2, ZZEF1, TGOLN2, RAB33B, GMFG, GABARAPL2, EIF2S1, HSBP1, MRPS22, SINHCAF, LSM12, EIF6, NEIL2, INPP5A, HNRNPR, NCBP2, TIAL1, EIF4A2, SRSF3, ARID5A, NAMPT, CISD2, CRIM1, RTN4, PSMF1, PRPF8, SNAP23, TUT7, PDS5A, TRIM38, WIPF2, MAP2K2, SF3A3, TMEM43, SYNJ2, HNRNPA1L2, RBM28, PGD, HLA-DRB5, DCTN1, FMNL1, NUP153, ARFGAP3, IRAK4, PRDX5, FOXP1, ATP5F1D, PRPF38B, PSMB6, CEPT1, RHOH, SCLT1, BUB3, RPS27L, TRIO, PHC1, SNRPD3, SNF8, TIAM2, VPS28, CASP2, NLRP1, YARS1, GNG7, ECH1, GRPEL1, PNKD, CALM1, RPL23A, SQSTM1, RGS16, ATP5MF, ZBED6, CHD4, ID3, SPIB, CAT, WIPF1, GIGYF1, SKIC3, SETDB2, MBD4, ZFP36L2, AK2, ARPC2, SP140L, UBE2I, ZXDC, DEF8, NDUFA10, ARL3, FCHSD2, GTF2A2, EIF2S2, CHLSN, SNW1, SEPTIN9, RALGAPA1, PSMA1, RSBN1, SEPTIN1, NDUFB10, MOB3A, SRP14, ELOC, HSPBAP1, NR4A2, KMT2E, BTAF1, RBBP4, DUSP5, DCTN3, PTTG1IP, CHP1, UQCRQ, CLIC1, RNH1, HLA-DOB, MED12, MRPL4, NBN, P4HA1, DDX59, MEF2C, NDUFA12, TBL1XR1, DHX36, ST8SIA4, ADAR, GTF2I, DENND11, RPN1, RPS10-NUDT3, KRTCAP2, COPS6, RPS17, MARCHF2, TMEM59, MRPL14, FBXL15, MTG1, KLHL18, PRMT9, APRT, ANAPC13, CALHM6, XRN1, SELENOS, PCBP2, ALDH18A1, ERO1A, ARF1, SPRY1, GRK3, CDK11B, GINM1, TCEAL4, EIF2B4, BNIP2, TRA2B, DNAJB12, HAT1, IL2RA, ETV6, DARS1, GPR65, CYCS, TMEM167A, RBM15, CD83, UQCRB, HLA-F, CREBRF, AP3M1, MTERF3, STT3A, GSKIP, MSL2, PSMB1, SKP1, CD59, RPL22, SMC3, LAMTOR3, BTG1, PTPRCAP, U2SURP, SNRNP200, NEIL1, NARF, IMMT, SRBD1, CCNH, HINT1, PHKG1, RER1, TPP2, PHTF1, LPP, PER2, SMAD3, SLC35B1, RPL4, PRKCB, UBE3B, SNX2, HIGD2A, ARL6IP1, IFI16, HDAC2, ZNG1C, MRPL49, PTRHD1, PHF11, SHISA5, H2AC6, CEP192, SMU1, YWHAB, ADRM1, KCTD20, SFMBT1, RUBCN, LSM10, MARS1, OBI1, TAGLN2, EML4, RPL30, CHCHD10, PDCL3, NOAZFP, HLA-DPB1, TBC1D5, DDX10, ATP6V0E1, RAP2B, TMEM120B, ANAPC5, RPS18, CWC25, PPIB, TMEM134, COL9A3, CARD16, MGAT4A, SGF29, PSIP1, SELENOW, DDX6, STAM, TM2D3, MIEN1, PNN, SMAP1, RPS3, SRP68, NT5C3A, YTHDC2, ZNF331, R3HDM2, RNF167, IFT57, DNAJB14, HIVEP2, EIF4E, GEMIN4, HIF1A, ERAP2, MDM4, ING5, POU2F2, ZCRB1, RPL8, CLTC, EIF5A, CYBC1, SLC38A1, WTAP, RPS10, EMC4, NXT1, PHC3, TMEM106B, DAD1, SEPTIN6, ACTR3, TUBA4A, PRDM2, CTNNBL1, PSMB10, HNRNPA1, NTPCR, FBXO33, MYLIP, TTC39C, RPS9, TNFAIP8, CHORDC1, FAM89B, GCC2, CYTIP, PFDN5, STX12, LAMTOR2, ARPC1B, ATP5F1E, LTA4H, HHEX, CEP170, STK26, BATF, FBXO9, CCNL1, CCT4, RPL18A, GNGT2, ADPGK, GET3, CHD2, EIF3H, RPL11, VAMP5, NHP2, TTC1, SELL, RALGPS2, ISG15, SNRPD2, RAB11A, HCLS1, NEMF, ATP6V1A, ARL6IP5, NDUFA11, SERPINB9, RPL7L1, HAUS5, IK, CASP10, ATP6V1D, CPSF7, BORA, UPP1, DCTN4, PRDX3, PRXL2C, S100A6, SIN3A, BSG, GBP2, TGIF1, SRSF10, PSME1, SERINC5, FARP2, RB1CC1, TNFRSF10A, SELPLG, ADH5, PSMD2, PSMA3, SEC61G, CHMP4A, RNFT1, TAF9, SOS2, YPEL2, HSPE1, PPP6R3, NEDD9, RBM17, PSMD7, PPP3CB, EIF1AX, DDX21, SS18, CKLF, JPT1, TIFA, AK9, CAPG, EIF3J, PQBP1, MRPL24, FCRL2, CKAP2, SENP7, PSMD4, ZBTB2, H3-3B, MKNK2, CMC2, LIX1L, PSMD14, USP3, TRMT10C, LDHA, SNU13, UXT, NOP58, ATP9B, ANKLE2, SNX3, ARID3A, TBCCD1, HERPUD1, LRIG2, NUP54, HMGCL, SENP6, RPS27, RAB1A, REXO1, GTF2F2, SKIL, TRA2A, CWC15, MRPL52, ARHGAP9, CDC37, PAPOLA, PTPN6, LARP1, SND1, TAF7, TAMALIN, UAP1, NDFIP1, ARHGAP17, IRF8, TSTD1, FBXO45, MPRIP, MIX23, ZFP30, ACBD5, SAP18, STT3B, COQ10B, ARID5B, GAPVD1, EIF4G1, SEC23B, USF3, CYSTM1, EXOSC6, EZR, KDM5A, WAPL, CD3E, YBX1, PRKCD, AKR1B1, EIF4EBP2, VEGFB, SVIP, SELENOF, YTHDF3, C6orf62, STAG2, RGCC, CYB561A3, MRPS6, EIF3D, ASCC1, NIPAL3, PCIF1, BBX, SLC44A2, RPL10A, TRMT112, JMJD1C, TMED10, PBX4, RASSF2, EMP3, PILRB, MARCHF9, ANKRD36, SKAP1, FAM76B, ARL4C, RNF41, HSP90B1, BMPR2, SIKE1, ATRAID, NDUFS7, RSRP1, BORCS7, MLF2, RPS6KB1, USP4, PTPN22, ANKRD12, DTX3L, MMACHC, TTF1, STRIP1, CD2AP, YTHDF1, ABCB1, SMS, UBE2K, TMED2, VCPKMT, TCEA1, LMNA, ACAA1, ACSL3, TNRC6A, YIPF5, ISG20, ELF2, VDAC2, PLSCR1, UTP18, CLTA, UBE2V1, PPP4R3A, MARCKS, ZNF644, LITAF, MTF2, SMARCAD1, MRPS23, CCR7, INSIG1, CDS2, SLC7A6, RBBP7, B2M, RBM25, NDUFA3, FGFR1OP2, PFDN1, AFF3, IARS2, TENT4B, DSTN, RBX1, JUNB, RILPL2, SUMO2, TBCA, ERCC1, MLLT6, MICOS10, CHCHD7, QRICH1, TXNL4A, SH2B3, CCDC167, KDM5B, TSR2, PMPCB, PIGS, NPC2, C16orf54, SSU72, ANXA5, DDHD1, KRR1, RRP15, TMEM248, RPL3, TMEM230, MAP3K2, MAGT1, SDHAF3, NGLY1, KLHL20, THUMPD3, GNB1, NAT1, CRIP1, SETD1A, FTH1, POLE3, SRPRB, TARDBP, STAT3, NGRN, UBE2A, SLC39A10, AKAP9, ADSL, SESN3, HIPK1, DNTTIP2, TOB2, STMN1, MRPS18B, SNX22, COPS5, RRAS2, PSMD6, SSH2, ELOF1, STRN3, EIF4G2, RPS5, FAM221A, TCP1, SRGAP2B, CPSF6, TPT1, LAPTM5, VBP1, AMFR, DCUN1D4, UGCG, PABPC4, HECTD1, CEP120, MYL12A, SLC25A32, RPL32, EVL, RAD23B, ZNF721, NUP210, PPP1CB, CALR, SUMO3, GATAD2B, MROH1, SUPT16H, PIAS2, ZNF84, TTC3, LDHB, COMMD6, AVL9
